Source: Rummagene, which extracts columns of genes from supplementary tables. Genes are given as human symbols even where the study used another organism, and not in the table's order.

Genes (14): TAS2R5 TAS2R3 TAS2R10 TAS2R38 TAS2R40 TAS2R4 TAS2R8 TAS2R39 TAS2R7 TAS2R14 TAS2R1 TAS2R16 TAS2R42 TAS2R9
Column: ALR-16-1133-s001.docx-0-Supplementary_Table_1_Summary_of_all_investigated_single-nucleotide_polymorphisms_SNPs_across_the_entire_TAS2R_gene_family

Paper: PMC13634551
